Source: Rummagene, which extracts columns of genes from supplementary tables. Genes are given as human symbols even where the study used another organism, and not in the table's order.

Genes (6): S100A9, IRF1, RAD51, BRCA1, CDH11, IL24
Column: gei-9-2016-001.nxml--TARGET_PROTEIN
Caption: RT-PCR assays by treating the PC3 and DU145 PCa cell lines is shown in **Table 6**  Comparison of the changes in the fold change of gene expression levels after treatment with G. lucidum whiskey extract between Affymetrix and RT-PCR. The genes are separated into different biological pathways as classified by GATHER genome and WikiPathways. Red = upregulated; Green = downregulatedAFFYMETRIXCell cycle and apoptosisBRCA1BRCA2BUB1CCNA2CDC20CDC25CCDC6CDK1CDKN3EGFFGF2MCM4PLK1PTTG1RAD51SMAD6TGFB2Immune and inflammationIL24IRF1S100A9STAT1Metastasis and tumor progressionAT F3CDH11CYP1B1SOX4

Genes (24): CDK1, PTTG1, IL24, MCM4, CCNA2, BRCA2, STAT1, IRF1, CDC20, CDC6, CDH11, SOX4, EGF, CDKN3, S100A9, CDC25C, BRCA1, FGF2, PLK1, BUB1, RAD51, CYP1B1, TGFB2, SMAD6
Column: gei-9-2016-001.nxml--PATHWAYS

Paper: PMC4778854
